Source: Rummagene, which extracts columns of genes from supplementary tables. Genes are given as human symbols even where the study used another organism, and not in the table's order.

Genes (7): FAP, FTO, IGF2BP1, IGF2BP2, YTHDF1, YTHDF2, YTHDF3
Column: 12964_2023_1343_MOESM1_ESM.docx-1-Gene
Caption: GenePharma (Shanghai, China). The sequences of the siRNAs could be found in Additional file **1**  Additional file 1: Table S1. Sequences of siRNAs. Table S2. Sequences of Primers for Real-time Polymerase Chain Reaction. Table S3. Sequences of Primers for MeRIP

Paper: PMC10623768
